Paper: PMC2893112
Source: Rummagene, which extracts columns of genes from supplementary tables. Genes are given as human symbols even where the study used another organism, and not in the table's order.

Column: 1471-2407-10-247.nxml--Unnamed_0
Caption: From the initially analyzed **2**  Time-dependent ROC analysis of the candidate genes in the training and validation set of LNP patients with ER+ tumors treated with adjuvant anthracycline containing therapyGeneCDO1APCZBTB16NCR1POU4F3CXCL12
Genes (6): APC, CDO1, CXCL12, NCR1, POU4F3, ZBTB16

Column: 1471-2407-10-247-S1.XLS-Tabelle2-Gene
Caption: PCR amplification was done in a 25 μl volume (**1**)  Additional file 1Analyzed genes and primer sequences. This excel spreadsheet (.xls) contains the names of the analyzed genes, the primer sequences and the sequences of the analyzed regions  Click here for file
Genes (147): ABCC5, ABTB2, ADAM17, AKT1, APC, APPBP2, ARHGAP25, ASCC1, ATF3, ATF6B, ATP13A3, BCL6, BSG, CC2D2B, CDC7, CDK5RAP2, CDK6, CDO1, CNKSR3, COMMD9, COPS4, COX6C, COX7C, CTSL, CUX1, CXCL12, CYB5D1, CYP1B1, DLC1, DRC8, E4F1, EDNRA, EEF1A2, EOGT, ERCC5, ETS1, EXOG, FN1, FOXC1, FSIP2, FST, FZD1, HAUS1, HMGA1, HMGN3, HOXA9, ID3, JUN, KDM4D, KIAA1958, KLF10, KMT2E, LIPE, LRRC45, LRRC51, LTK, MAF, MAPKBP1, MDH1B, MECOM, MEN1, MIA2, MKI67, MLYCD, MMP9, MRPS10, MSH3, MTFR1, MYC, NAP1L2, NCR1, NDUFA9, NFATC2, NFKB1, NKX2-6, NKX3-1, NR2C1, NRF1, OPCML, PABPC5, PARP11, PAX6, PAX9, PCSK9, PHLPP1, PIAS3, PMF1, POLB, POLR2B, POU2F1, POU4F3, PPARA, PRDM16, PRIM2, PRKCQ, PRPSAP1, PRR5, PSMA3, PTBP1, PTK7, PTPRG, RARA, RARB, RELA, RHBG, RNF150, RSBN1, RTN4RL2, RUNX1, RUNX2, RXRA, SCAF11, SCAP, SFI1, SFRP1, SGK3, SH3RF2, SIAH2, SP1, SPI1, SPIN3, SRRM1, SYK, SYNJ2BP, TBP, TCF7, TDP2, THRAP3, TMEM60, TMEM94, TNC, TOP1, TRMT13, TSLIG3B, TUBB2A, USP3, VDR, VENTX, WT1, WWOX, ZBTB16, ZDHHC5, ZFHX3, ZNF121, ZNF3, ZNF41, ZNF606
